Gene lists read by software from the paper's tables and supplementary files (Rummagene). Names were converted to human gene symbols, whatever the organism studied; row order is not kept.

Genes (1808): AADACL3, ABHD11, ABHD15, ABHD16B, ACAP1, ACOT2, ACOT4, ACP4, ACP5, ACTA1, ACTC1, ACTL7A, ACTL7B, ACTL9, ACTRT2, ACTRT3, ADAD2, ADAM30, ADAMTS1, ADAMTSL4, ADAMTSL5, ADCYAP1, ADM, ADM2, ADM5, ADRB2, AHSP, AIFM3, AK2, ALAD, ALDH1B1, ALG2, ALKBH7, ALPG, ALPI, AMH, AMN, ANGPTL6, ANKRD1, ANKRD33, ANKRD60, ANKRD65, ANP32D, ANTKMT, AP1S1, AP2S1, APCS, APEX1, APLNR, APOA2, APOA4, APOC1, APOC2, APOC3, APOC4, APOE, APRT, AQP12A, AQP12B, AQP2, AQP5, AQP6, AQP8, ARC, ARF6, ARFRP1, ARL14, ARL16, ARL4A, ARL4C, ARMH2, ARMS2, ARRDC5, ARSA, ART5, ASCL1, ASCL2, ASGR1, ASPRV1, ATOH1, ATOH7, ATP5ME, ATP5MGL, ATP6V0B, ATXN3, ATXN7L3B, AURKAIP1, AVP, AZU1, B2M, B3GALT6, B4GALNT4, B4GAT1, BACC1, BAK1, BARHL2, BARX1, BCL2L10, BGLAP, BHLHA15, BHLHA9, BHLHE23, BHLHE40, BLID, BLOC1S3, BLOC1S4, BOK, BRICD5, BSG, BSPRY, BST2, BTBD17, BTBD6, BTG1, C10orf120, C10orf62, C10orf95, C11orf42, C11orf86, C11orf91, C12orf57, C17orf100, C17orf107, C19orf53, C19orf84, C1QTNF12, C1QTNF5, C1QTNF8, C1QTNF9B, C1orf162, C1orf216, C1orf53, C20orf141, C20orf202, C21orf140, C22orf15, C22orf31, C2CD4C, C2CD4D, C3orf80, C7orf25, C8G, C8orf48, C8orf82, C9orf50, C9orf78, CABS1, CALHM1, CALML3, CALML5, CAPNS1, CAPNS2, CAPZA3, CARD18, CARTPT, CAVIN3, CBLN1, CBLN3, CBR1, CBY3, CCDC116, CCDC166, CCDC177, CCDC182, CCDC188, CCDC54, CCDC70, CCDC71L, CCDC8, CCDC85B, CCDC89, CCIN, CCL1, CCL13, CCL16, CCL19, CCL2, CCL20, CCL21, CCL23, CCL25, CCL27, CCL3, CCL4, CCN1, CCN2, CCN3, CCN4, CCT8L2, CD151, CD164L2, CD1C, CD1D, CD207, CD209, CD248, CDC34, CDH24, CDK5R2, CDKN1C, CDKN2AIP, CDKN2D, CDRT15, CDT1, CEACAM16, CEBPA, CEBPB, CEBPD, CEBPE, CELA3A, CELA3B, CEND1, CER1, CETN1, CFAP126, CFAP90, CFD, CGB1, CGB2, CGB3, CGB5, CGB8, CH25H, CHAC1, CHCHD10, CHMP1B, CHMP4A, CHRAC1, CHRNE, CIB1, CIMAP1A, CIMAP1C, CIMIP2A, CITED4, CKS2, CLC, CLCNKA, CLCNKB, CLDN17, CLDN22, CLDN24, CLDN25, CLDN3, CLDN6, CLDN8, CLDN9, CLDND2, CLEC10A, CLEC14A, CLEC20A, CLEC2D, CLIC3, CLPS, CLPSL2, CMTM5, CNOT3, COA3, COA4, COASY, COL9A3, COMMD9, CORT, COX7A1, COX8C, CPN2, CPNE6, CPT1B, CPXM1, CRABP2, CRACR2B, CRB3, CRCT1, CRIP1, CRYAA, CRYBA2, CRYBB2, CRYBB3, CRYGA, CRYGB, CRYGC, CRYGD, CSF3, CSH1, CSH2, CSHL1, CSNK1A1L, CSNK2A3, CST1, CST2, CST6, CST9, CST9L, CSTB, CSTF2T, CTAGE1, CTRB2, CTSW, CTU2, CTXN1, CTXN3, CXCL1, CXCL10, CXCL16, CYBA, CYC1, CYCS, CYP11B1, CYP26A1, CYP2A6, CYP2A7, CYP2D6, CYP4F12, CYTL1, DBX1, DCANP1, DCXR, DDIT4, DDIT4L, DEFA1, DEFA1B, DEFA3, DEFA4, DEFA5, DEFA6, DEFB1, DEFB103A, DEFB103B, DEFB105A, DEFB105B, DEFB106A, DEFB106B, DEFB113, DEFB114, DEFB126, DEFB127, DEFB128, DEFB131A, DEFB131B, DEFB132, DEFB134, DEFB135, DEFB136, DEFB4A, DEFB4B, DERL3, DIRAS1, DLX1, DLX2, DMBX1, DMRT2, DNAAF3, DNAJB8, DNAJC30, DND1, DOK2, DPM3, DPPA3, DPPA5, DPRX, DRD4, DTX3L, DUS3L, DUSP1, DUSP12, DUSP23, DUSP28, DYNLT4, EDDM3A, EDDM3B, EEF1B2, EEF2KMT, EGLN2, EGR1, EID2B, EID3, EIF1, EIF4EBP3, EIF5AL1, ELANE, ELOA2, EMC6, EN2, ENDOG, ERICH4, ERLN, ESCO1, F2RL3, FAAP100, FABP12, FABP2, FABP5, FABP7, FABP9, FAHD1, FAM170B, FAM174C, FAM209B, FAM241B, FAM25A, FAM25C, FAM25G, FAM43A, FAM50B, FAM86B2, FAM90A1, FASTKD3, FAU, FBXO2, FBXO44, FBXO45, FBXW5, FCER2, FCF1, FCGR3B, FCN3, FDX2, FEM1A, FERD3L, FEZF1, FFAR1, FFAR3, FGF17, FGF21, FGF22, FGF4, FGFBP1, FGFBP3, FHL3, FIBIN, FIBP, FKBP11, FNDC10, FNDC11, FOS, FOXB2, FOXC1, FOXC2, FOXD1, FOXD3, FOXD4, FOXD4L5, FOXD4L6, FOXF1, FOXF2, FOXG1, FOXI1, FOXJ1, FOXK2, FOXL1, FOXQ1, FOXS1, FRAT2, FRG2B, FRMD1, FSCB, FTL, FTMT, FUOM, FXYD1, FXYD7, FZD10, FZD2, FZD5, G0S2, GADD45B, GADD45G, GADD45GIP1, GALR3, GAPDH, GARIN4, GARIN6, GAST, GBGT1, GBX2, GCNT4, GFER, GFRA4, GFY, GGN, GGT6, GGTLC1, GGTLC2, GH1, GH2, GHSR, GIMAP7, GJA10, GJA4, GJA8, GJB2, GJB4, GJB5, GK5, GKN1, GLTPD2, GMCL2, GNG13, GNG3, GNG8, GNMT, GOLT1A, GP1BB, GPAA1, GPHA2, GPIHBP1, GPR108, GPR142, GPR148, GPR15, GPR150, GPR162, GPR21, GPR25, GPR32, GPR33, GPR45, GPR52, GPR6, GPS1, GPX4, GRINA, GRM6, GSC2, GSTA1, GSTA2, GSTP1, GSTT2, GSX1, GSX2, GTSF1L, GUCA2A, GUCA2B, GZMM, H1-10, H1-7, H2AC20, H2AC21, H2AC25, H2AX, H2AZ1, H2BC26, H3C13, H3C14, H3C15, HAS1, HASPIN, HBB, HBD, HBG1, HBZ, HCFC1R1, HDDC3, HDHD3, HELT, HEMK2, HEPN1, HES1, HES3, HES4, HES5, HES6, HES7, HGFAC, HIGD1B, HIGD2A, HMG20B, HMGN2, HMX2, HMX3, HNRNPAB, HNRNPCL1, HNRNPCL4, HOMER3, HOXB5, HOXB8, HOXC12, HOXD11, HOXD12, HOXD13, HPDL, HRAS, HRCT1, HSPA8, HSPB1, HSPB3, HSPB6, HSPB7, HSPB9, HTR1A, HTR1B, HTR3C, HUS1B, ICAM4, ICAM5, ID1, ID3, ID4, IDH3B, IER2, IFI30, IFITM1, IFITM2, IFITM5, IFNA1, IFNA14, IFNA16, IFNA17, IFNA21, IFNA4, IFNA5, IFNA7, IFNA8, IFNB1, IFNE, IFNL2, IFNL3, IFNL4, IGFALS, IGFL1, IGFLR1, IGLL1, IGLL5, IL10, IL17A, IL17C, IL23A, IL32, IL36A, IL36RN, INKA1, INS, INSL3, INSL5, IQCF2, IQCF5, IQCF6, IRF2BPL, IRF7, IRX1, IRX3, IRX5, ISCA2, ISG15, ISLR, IVL, IZUMO1R, IZUMO3, IZUMO4, JUND, KBTBD13, KCNA5, KCNF1, KCNK15, KCNMB1, KCNN4, KCTD11, KCTD12, KHDC3L, KIAA2013, KIF2B, KISS1, KISS1R, KLF14, KLF2, KLF4, KLHDC7A, KLHDC7B, KLHDC9, KLHL17, KLHL38, KLK10, KLK11, KLK12, KLK13, KLK2, KLK3, KLK5, KLK7, KPLCE, KRT13, KRT16, KRT17, KRT2, KRT32, KRT35, KRT36, KRT38, KRT4, KRT40, KRT5, KRT6C, KRT81, KRTAP1-1, KRTAP1-3, KRTAP1-4, KRTAP1-5, KRTAP10-1, KRTAP10-10, KRTAP10-11, KRTAP10-12, KRTAP10-4, KRTAP10-5, KRTAP10-6, KRTAP10-7, KRTAP10-8, KRTAP10-9, KRTAP12-1, KRTAP12-2, KRTAP12-3, KRTAP12-4, KRTAP13-1, KRTAP13-2, KRTAP13-3, KRTAP13-4, KRTAP15-1, KRTAP16-1, KRTAP17-1, KRTAP19-5, KRTAP19-7, KRTAP19-8, KRTAP2-1, KRTAP2-2, KRTAP2-3, KRTAP2-4, KRTAP20-1, KRTAP20-3, KRTAP21-2, KRTAP21-3, KRTAP22-1, KRTAP22-2, KRTAP23-1, KRTAP26-1, KRTAP27-1, KRTAP29-1, KRTAP3-2, KRTAP3-3, KRTAP4-1, KRTAP4-11, KRTAP4-12, KRTAP4-2, KRTAP4-3, KRTAP4-4, KRTAP4-5, KRTAP4-6, KRTAP4-7, KRTAP4-8, KRTAP4-9, KRTAP5-1, KRTAP5-2, KRTAP5-3, KRTAP5-4, KRTAP5-5, KRTAP5-6, KRTAP5-7, KRTAP5-8, KRTAP5-9, KRTAP6-1, KRTAP6-2, KRTAP6-3, KRTAP9-2, KRTAP9-3, KRTAP9-4, KRTAP9-6, KRTAP9-7, KRTAP9-8, KRTAP9-9, LAG3, LAIR2, LALBA, LARGE2, LBX1, LCE1A, LCE1B, LCE1C, LCE1D, LCE2C, LCE2D, LCE3A, LCE3D, LCE3E, LCE4A, LCE5A, LCN9, LCNL1, LDHAL6B, LDLRAD2, LEAP2, LELP1, LENEP, LENG1, LENG9, LGALS7, LGALS7B, LGALSL, LGI3, LHB, LILRA4, LILRB4, LIM2, LIME1, LIN28A, LIN37, LIPT2, LKAAEAR1, LMF2, LRATD2, LRRC10, LRRC10B, LRRC14, LRRC14B, LRRC24, LRRC25, LRRC26, LRRC3, LRRC30, LRRC3C, LRRN4CL, LRTM2, LSM10, LY6D, LY6E, LY6H, LY6L, LYL1, LYSET, MAF1, MAFA, MAFB, MAGEF1, MAGEL2, MAP10, MAP1LC3C, MAP2K7, MARCKSL1, MARS2, MAS1, MBLAC1, MC1R, MC3R, MC4R, MC5R, MCEMP1, MCUR1, MDP1, MED11, MESP1, METRNL, METTL18, METTL21C, METTL26, MFRP, MFSD6L, MGAT2, MIF, MIF4GD, MIOX, MIS12, MIXL1, MMP1, MMP14, MMP23B, MOAP1, MOCS3, MOGAT3, MOSPD3, MPHOSPH8, MPPE1, MPV17L2, MPZ, MRFAP1, MRFAP1L1, MRGPRE, MRGPRG, MRGPRX1, MRPL17, MRPL20, MRPL28, MRPL36, MRPL41, MRPL51, MRPL52, MRPL53, MRPL55, MRPS2, MRPS24, MRPS34, MS4A12, MS4A15, MSC, MSGN1, MSRB1, MSX1, MT1A, MT1B, MT1E, MT1F, MT1G, MT1H, MT1HL1, MT1M, MT1X, MT2A, MT3, MT4, MUC17, MUC3A, MVD, MYADM, MYBBP1A, MYL12A, MYL7, MYMX, MYOD1, MYOG, NANOS2, NAT14, NAT8, NCBP2, NCBP2AS2, NDN, NDUFAF8, NDUFB10, NEU2, NEU4, NEURL2, NEUROG1, NEUROG3, NFKBIE, NHLRC1, NHLRC4, NICOL1, NKG7, NKX1-2, NKX2-4, NKX2-6, NKX3-1, NKX3-2, NKX6-2, NLRP6, NME3, NMRK2, NMUR1, NOP10, NOP56, NPBWR2, NPFF, NPPB, NPS, NR2C2AP, NR2F2, NRARP, NRROS, NRSN2, NSMCE3, NSUN5, NT5C, NTHL1, NUDT16L1, NUDT8, NUPR2, NXT1, OBP2A, OBP2B, OCEL1, OCM, ODF1, OLIG2, OLIG3, OMP, OR10A2, OR10A3, OR10A4, OR10A5, OR10A6, OR10A7, OR10AD1, OR10AG1, OR10G2, OR10G3, OR10G7, OR10H1, OR10H2, OR10H3, OR10H4, OR10H5, OR10J1, OR10J5, OR10K1, OR10K2, OR10P1, OR10Q1, OR10R2, OR10S1, OR10T2, OR10V1, OR10W1, OR10X1, OR10Z1, OR11G2, OR11H1, OR11H2, OR11H4, OR11H6, OR11L1, OR13C2, OR13C3, OR13C4, OR13C5, OR13C9, OR13D1, OR13F1, OR14A16, OR14C36, OR14I1, OR1A1, OR1B1, OR1C1, OR1D5, OR1E1, OR1E2, OR1F1, OR1G1, OR1I1, OR1J1, OR1J2, OR1J4, OR1L1, OR1L4, OR1L6, OR1L8, OR1M1, OR1N1, OR1N2, OR1Q1, OR1S1, OR2A1, OR2A12, OR2A14, OR2A2, OR2A25, OR2A42, OR2A5, OR2A7, OR2AE1, OR2AG1, OR2AG2, OR2AK2, OR2AP1, OR2B11, OR2C1, OR2C3, OR2D2, OR2D3, OR2F1, OR2F2, OR2G2, OR2G6, OR2K2, OR2L3, OR2L8, OR2M2, OR2M3, OR2M4, OR2M5, OR2M7, OR2S2, OR2T1, OR2T10, OR2T11, OR2T12, OR2T2, OR2T27, OR2T29, OR2T3, OR2T33, OR2T35, OR2T4, OR2T6, OR2T8, OR2V1, OR2V2, OR2Y1, OR2Z1, OR3A1, OR3A2, OR3A3, OR4A15, OR4A16, OR4A47, OR4A5, OR4C11, OR4C12, OR4C13, OR4C15, OR4C16, OR4C3, OR4C46, OR4D1, OR4D10, OR4D11, OR4D2, OR4D5, OR4D6, OR4D9, OR4E2, OR4F16, OR4F29, OR4F3, OR4F5, OR4K1, OR4K13, OR4K14, OR4K15, OR4K17, OR4K2, OR4K5, OR4L1, OR4M2, OR4N4, OR4N5, OR4Q3, OR4S1, OR4X1, OR4X2, OR51A7, OR51B2, OR51B4, OR51B5, OR51B6, OR51D1, OR51F1, OR51F2, OR51G1, OR51G2, OR51I1, OR51I2, OR51L1, OR51M1, OR51Q1, OR51S1, OR51V1, OR52A5, OR52B2, OR52B4, OR52B6, OR52E2, OR52E4, OR52E6, OR52E8, OR52H1, OR52I1, OR52J3, OR52K1, OR52K2, OR52L1, OR52M1, OR52N1, OR52N2, OR52N4, OR52N5, OR52R1, OR52W1, OR56A1, OR56A3, OR56A4, OR56B1, OR56B4, OR5A1, OR5A2, OR5AC2, OR5AP2, OR5AR1, OR5AS1, OR5AU1, OR5B2, OR5B3, OR5C1, OR5D13, OR5D14, OR5D16, OR5D18, OR5F1, OR5H1, OR5H14, OR5H15, OR5H2, OR5H6, OR5I1, OR5J2, OR5K2, OR5K3, OR5K4, OR5L1, OR5L2, OR5M1, OR5M10, OR5M11, OR5M3, OR5M8, OR5M9, OR5P2, OR5P3, OR5T1, OR5T2, OR5T3, OR5W2, OR6A2, OR6B1, OR6B2, OR6B3, OR6C1, OR6C2, OR6C3, OR6C68, OR6C70, OR6C75, OR6C76, OR6F1, OR6K2, OR6K3, OR6K6, OR6M1, OR6N1, OR6N2, OR6P1, OR6Q1, OR6S1, OR6T1, OR6V1, OR6Y1, OR7A10, OR7A17, OR7C2, OR7D2, OR7D4, OR7E24, OR7G1, OR7G2, OR7G3, OR8A1, OR8B12, OR8B4, OR8B8, OR8D1, OR8D2, OR8D4, OR8G5, OR8H1, OR8H2, OR8H3, OR8I2, OR8J1, OR8J3, OR8K1, OR8K3, OR8K5, OR8U1, OR8U3, OR9A2, OR9A4, OR9G1, OR9G4, OR9I1, OR9K2, OR9Q2, OSGEP, OSGIN1, OSM, OST4, OTOL1, OTOR, OTOS, OVCA2, OVCH2, OXA1L, OXCT2, OXER1, OXLD1, OXT, OXTR, P2RY1, P2RY11, P3H3, PABIR1, PABPC3, PABPN1L, PAEP, PAGR1, PATE1, PATE2, PAXX, PCBP1, PCDH8, PCOLCE, PDF, PDHA2, PDHB, PDIA2, PERM1, PET117, PEX10, PEX39, PF4V1, PFN1, PFN3, PGAM2, PGGHG, PGK2, PGP, PHKG1, PHLDA1, PHLDA2, PHLDA3, PI3, PIERCE2, PIGY, PIH1D1, PIM3, PIP, PIP4P1, PKDREJ, PKP3, PLA2G1B, PLA2G2A, PLA2G2D, PLA2G2E, PLA2G3, PLEKHN1, PLIN1, PLK5, PLPP6, PMCH, PNMA1, PNMT, PNP, PNPLA2, POLR1E, POLR2E, POLR2I, POLR2L, POLR3K, POM121L12, POP7, POU4F3, POU5F1B, PPAN, PPDPF, PPIAL4A, PPIAL4G, PPIH, PPM1J, PPP1R14A, PPP1R27, PPP1R35, PPP1R3G, PPY, PRAC1, PRAMEF1, PRAMEF10, PRAMEF11, PRAMEF18, PRAMEF19, PRAMEF2, PRAMEF4, PRB4, PRELID1, PRF1, PRH1, PRH2, PRKACG, PRLHR, PRM1, PRM2, PRM3, PRND, PRPH, PRR15, PRR18, PRR22, PRR23B, PRR35, PRR9, PRSS1, PRTN3, PSAPL1, PSENEN, PSMB11, PSMB4, PSMC3, PSMC3IP, PSRC1, PTF1A, PTGES, PTH2, PTMS, PTTG1, PTTG2, PTX4, PVRIG, PYDC2, PYURF, QRFP, R3HDM4, RAB42, RABAC1, RAET1G, RANGRF, RARRES2, RASL11B, RASSF7, RAX, RBMXL2, RCOR2, RCVRN, RDH8, RECQL4, REG1A, REG3A, RETN, REX1BD, RFNG, RGS1, RGS11, RGS19, RGS2, RGS9BP, RHOB, RIC8A, RNASE1, RNASE10, RNASE12, RNASE13, RNASE2, RNASE3, RNASE6, RNASE7, RNASE8, RNASEH1, RNASEK, RNF113B, RNF133, RNF148, RNF151, RNF181, RNF186, RNF208, RNF223, RNF224, RNF225, RNF227, RNF26, ROMO1, RPAP2, RPL13, RPL3, RPL36AL, RPL41, RPL7A, RPLP2, RPP25, RPRM, RPRML, RPS11, RPS12, RPS13, RPS15, RPS2, RPS21, RPS25, RPS28, RPS7, RPUSD1, RRAGA, RRS1, RTL1, RTP2, RTP4, RWDD4, RXFP3, S100A1, S100A12, S100A14, S100A2, S100A3, S100A8, S100A9, S100B, S100P, S1PR1, S1PR4, S1PR5, SAA2, SALL2, SAP25, SAT2, SBK3, SBSN, SCGB1C1, SCGB1D4, SCGB3A1, SCP2D1, SCRN2, SCT, SDF2L1, SDHAF1, SDR39U1, SELPLG, SEMG1, SERPINB1, SERPINF2, SERPINH1, SERTAD3, SF3B5, SFN, SFRP5, SFTPA1, SFTPA2, SFTPC, SH3BGRL3, SHISA2, SIGIRR, SIGLEC7, SIGLEC8, SIGLEC9, SLAMF9, SLC10A5, SLC17A7, SLC25A1, SLC25A2, SLC25A52, SLC2A4RG, SLC30A7, SLC33A2, SLC35B2, SLC35D3, SLC35G3, SLC35G4, SLC35G5, SLC35G6, SLC37A4, SLC39A2, SLC39A3, SLC52A3, SLC7A4, SLURP1, SMIM1, SMIM30, SMIM32, SMPD2, SMR3A, SNAI1, SNAPC2, SNRNP25, SNRNP27, SNRPB2, SNX22, SOCS3, SOFU1, SOX12, SOX14, SOX18, SOX2, SOX21, SOX8, SP5, SPAAR, SPACA3, SPACA4, SPACA6, SPAG4, SPATA25, SPATA2L, SPATA46, SPEM1, SPINK7, SPINT4, SPMAP2, SPMIP5, SPNS2, SPPL2C, SPRR1A, SPRR1B, SPRR2A, SPRR2D, SPRR2G, SPRR3, SPRR4, SRARP, SRP14, SRP19, SRSF8, SRXN1, SSNA1, SST, SSTR4, STH, STMN3, STPG3, SURF6, SYCN, SYDE1, SYNGR2, SYT8, TAAR1, TAAR5, TAAR6, TAAR8, TAAR9, TACSTD2, TAL2, TARM1, TAS2R10, TAS2R13, TAS2R16, TAS2R19, TAS2R20, TAS2R3, TAS2R30, TAS2R31, TAS2R39, TAS2R4, TAS2R42, TAS2R46, TAS2R5, TAS2R50, TAS2R60, TAS2R7, TAS2R8, TAS2R9, TAX1BP3, TBC1D10C, TCAP, TCF15, TCFL5, TCIM, TCTA, TEDC1, TEKT4, TEX44, TFF1, TFF3, TFPI2, TGFBR3L, THAP7, THBD, THOC6, TIGD1, TIGD2, TIMM22, TLCD2, TLE5, TLNRD1, TLX3, TM6SF2, TMEM100, TMEM114, TMEM121B, TMEM129, TMEM141, TMEM147, TMEM158, TMEM160, TMEM190, TMEM203, TMEM210, TMEM229A, TMEM239, TMEM240, TMEM263, TMEM270, TMEM278, TMEM42, TMEM52, TMEM60, TMEM74B, TMEM81, TMEM86B, TMEM88, TMEM89, TMEM92, TMEM95, TMPPE, TMSB10, TNFRSF18, TNFRSF25, TNFRSF4, TNFRSF6B, TNFSF14, TNFSF9, TNNI2, TNNI3, TNNT1, TNP1, TNP2, TOMM22, TOMM40L, TOR1AIP2, TOR4A, TP53I13, TPGS1, TPPP2, TPPP3, TPSAB1, TPSD1, TPSG1, TRAPPC1, TRAPPC2L, TRAPPC4, TRAPPC5, TRIM21, TRIM56, TRIM6, TRIML1, TRMT10C, TRMT2A, TRPM5, TRPT1, TSEN2, TSEN34, TSPYL1, TSR3, TSSC4, TSSK2, TSSK4, TSTD1, TTLL12, TUBA1B, TUBA3C, TUBA3D, TUBB2A, TUBB4B, TUSC1, TXNDC2, U2AF1L4, UBE2S, UBL4B, UBL5, UBQLN3, UBQLNL, UCN, UFSP1, ULBP3, UNCX, UPK3A, UQCR10, UQCRQ, USP17L1, USP17L15, USP17L17, USP17L18, USP17L2, USP17L24, USP17L25, USP17L26, USP17L27, USP17L28, USP17L29, USP17L3, USP17L30, USP17L4, USP17L7, USP17L8, UTF1, VASH1, VENTX, VGF, VHLL, VMO1, VN1R1, VN1R2, VN1R4, VPREB1, VPREB3, VPS28, WASHC1, WDR18, WFDC10A, WFDC12, WFDC5, WNT1, WNT10B, ZBED2, ZBTB42, ZBTB6, ZCCHC3, ZDHHC22, ZFP36, ZFP36L2, ZG16B, ZGLP1, ZIC2, ZMYND15, ZNF138, ZNF280A, ZNF414, ZNF469, ZNF497, ZNF524, ZNF543, ZNF554, ZNF556, ZNF669, ZNF77, ZNF799, ZNF80, ZNF830, ZNHIT2, ZNRF4
Column: 41467_2020_20087_MOESM11_ESM.xlsx-Supplementary_Data_8B-Genes_withSNPs_r01_10kb
Caption: S-LDSC. We determined that the non-coding annotations retained the bulk of the overall signals (**8**)  Supplementary Dataset 8

Genes (1810): ABHD11, ABHD15, ABHD16B, ABHD4, ACKR1, ACOT4, ACP4, ACP5, ACTA1, ACTC1, ACTL7A, ACTL7B, ACTL9, ACTRT2, ACTRT3, ADAD2, ADAM30, ADAM33, ADAMTS1, ADAMTSL5, ADAT3, ADCYAP1, ADM2, ADM5, ADRA2C, ADRB2, AHSP, AIRE, AJM1, AK2, AKR7A2, ALAD, ALDH1B1, ALKBH2, ALKBH4, ALPG, ALPI, ALPP, AMH, AMIGO2, ANGPTL6, ANKLE1, ANKRD33, ANKRD60, ANKRD63, ANP32D, ANTKMT, AP1S1, APCS, APEX1, APOA1, APOA2, APOA4, APOA5, APOBEC3C, APOC1, APOC3, APOE, APRT, AQP12A, AQP12B, AQP5, AQP6, ARC, ARF6, ARHGDIA, ARL14, ARL4A, ARL4C, ARL4D, ARMH2, ARMS2, ARRDC5, ARSA, ART5, ASB6, ASCL1, ASCL2, ASCL4, ASGR1, ASPRV1, ATOH1, ATOH7, ATP5F1D, ATP5MGL, ATXN3, ATXN7L3B, AVP, AZU1, B3GALT6, B4GALNT4, B4GAT1, BAK1, BANF1, BGLAP, BHLHA15, BHLHA9, BHLHE23, BHLHE40, BIRC5, BIRC7, BLID, BLOC1S3, BLOC1S4, BOD1L2, BORCS6, BRICD5, BSG, BSND, BST2, BTBD17, C10orf120, C10orf62, C10orf95, C11orf42, C11orf91, C12orf57, C12orf71, C16orf86, C17orf100, C17orf107, C19orf73, C19orf84, C1QTNF12, C1QTNF5, C1QTNF8, C1orf162, C1orf53, C1orf74, C20orf141, C20orf202, C21orf140, C22orf15, C22orf31, C2CD4B, C2CD4C, C2CD4D, C3orf80, C7orf25, C8G, C8orf48, C8orf82, CABS1, CALHM6, CALML3, CALML5, CAMP, CAPNS1, CAPNS2, CAPZA3, CARD18, CARTPT, CAVIN3, CBLN1, CBLN3, CBR1, CBY3, CCDC107, CCDC116, CCDC137, CCDC154, CCDC166, CCDC177, CCDC182, CCDC188, CCDC54, CCDC70, CCDC71L, CCDC74A, CCDC8, CCDC85B, CCDC89, CCDC9B, CCIN, CCL1, CCL13, CCL16, CCL19, CCL2, CCL20, CCL21, CCL23, CCL24, CCL25, CCL3, CCL4, CCL7, CCN1, CCN2, CCN4, CCT8L2, CD151, CD207, CD209, CD248, CD3D, CD52, CD7, CDC34, CDH24, CDKN1C, CDKN2AIP, CDKN2D, CDRT15, CDT1, CEACAM16, CEBPA, CEBPB, CEBPD, CEBPE, CELA3A, CEND1, CER1, CETN1, CFAP126, CFAP184, CFD, CGB1, CGB2, CGB3, CGB5, CGB7, CGB8, CH25H, CHCHD10, CHI3L1, CHMP1A, CHMP1B, CHRAC1, CHRD, CHRNE, CHRNG, CHST14, CIB1, CIBAR2, CIMAP1A, CIMAP1B, CIMAP3, CITED4, CKS1B, CLC, CLDN17, CLDN22, CLDN23, CLDN24, CLDN25, CLDN3, CLDN5, CLDN6, CLDN8, CLDN9, CLDND2, CLEC11A, CLEC12B, CLEC14A, CLEC20A, CLEC2D, CLEC4M, CLIC3, CLPS, CLPSL2, CMA1, CMTM5, CNN2, CNOT3, CNTF, COA4, COASY, COX7A1, COX8C, CPN2, CPXM1, CRABP2, CRACR2B, CRB3, CRCT1, CRIP1, CRP, CRYAA, CRYBA2, CRYBB2, CRYBB3, CRYGA, CRYGC, CRYGD, CSF3, CSH1, CSH2, CSHL1, CSNK1A1L, CSNK2A3, CST1, CST2, CST4, CST5, CST6, CST9, CSTB, CSTF2T, CTAGE1, CTRB2, CTSG, CTSW, CTU2, CTXN1, CXCL1, CXCL10, CXCL16, CXXC1, CYBA, CYC1, CYP26A1, CYP2A6, CYP2A7, CYP2D6, CYP4F12, CYSRT1, CYTL1, DBX1, DCANP1, DCD, DCXR, DDI1, DDIT4L, DEFA1, DEFA1B, DEFA3, DEFA4, DEFA5, DEFA6, DEFB1, DEFB103A, DEFB103B, DEFB106A, DEFB106B, DEFB113, DEFB115, DEFB128, DEFB134, DEFB135, DEFB136, DEFB4A, DEFB4B, DERL3, DIO3, DIRAS1, DLX2, DLX3, DLX4, DMRT2, DNAJB8, DNAJC28, DND1, DPM3, DPP7, DPPA3, DPPA5, DPRX, DRD4, DUSP1, DUSP12, DUSP23, DUSP28, DYNLT4, EDDM3A, EDDM3B, EEF1A2, EID2, EID2B, EID3, EIF4EBP3, EIF5AL1, ELANE, ELOA2, EMC6, EN2, EPO, EPS8L1, ERICH4, ERVV-1, ESCO1, FAAP24, FABP2, FABP7, FADD, FAM167B, FAM170A, FAM170B, FAM174C, FAM209B, FAM241B, FAM25A, FAM25C, FAM25G, FAM43A, FAM43B, FAM50B, FAM89B, FAM90A1, FASTKD3, FBXO2, FBXO44, FBXW5, FCER2, FCF1, FCGR3B, FCN2, FEM1A, FERD3L, FEZF2, FFAR1, FFAR2, FFAR3, FGF17, FGF20, FGF21, FGF22, FGF4, FGFBP1, FGFBP3, FIBIN, FKBP11, FNDC10, FNDC11, FOS, FOXB2, FOXC1, FOXC2, FOXD3, FOXD4, FOXD4L5, FOXD4L6, FOXF1, FOXF2, FOXI1, FOXK2, FOXL1, FOXQ1, FOXS1, FRAT2, FRG2B, FRMD1, FSCB, FSTL3, FTCD, FTL, FTMT, FUOM, FUT3, FXYD1, FXYD5, FXYD7, FZD10, FZD2, FZD9, G0S2, GADD45B, GADD45G, GADD45GIP1, GALR3, GARIN4, GARIN6, GBGT1, GCNT4, GDF2, GDF3, GDF7, GFRA4, GFY, GGT6, GGTLC1, GGTLC2, GH1, GH2, GIMAP7, GJA10, GJA4, GJB4, GJB5, GJB6, GJD2, GK5, GKN1, GLRX5, GLTPD2, GMCL2, GNG13, GNG3, GNG8, GNRH2, GOLGA7B, GP1BB, GPHA2, GPIHBP1, GPR108, GPR12, GPR142, GPR148, GPR15, GPR150, GPR162, GPR17, GPR25, GPR31, GPR32, GPR33, GPR35, GPR45, GPR52, GPR6, GPR84, GPS1, GPX4, GRIN3B, GSC, GSC2, GSTP1, GSX1, GSX2, GTSF1L, GUCA2A, GUCA2B, GZMM, H1-0, H1-10, H1-7, H2AC20, H2AC21, H2AC25, H2AX, H2BC26, H3-4, H3-5, H3C13, H3C14, H3C15, HAMP, HAND2, HAS1, HASPIN, HBA1, HBA2, HBB, HBD, HBG1, HBQ1, HBZ, HCAR2, HCAR3, HCFC1R1, HCN2, HCRT, HDHD3, HELT, HEMK2, HEPN1, HES1, HES3, HES4, HES5, HES6, HES7, HGFAC, HIGD2A, HILPDA, HINT2, HMG20B, HMX2, HMX3, HNRNPAB, HNRNPCL1, HNRNPCL4, HOXA1, HOXA2, HOXB5, HOXB8, HOXC12, HOXC5, HOXD12, HOXD13, HOXD4, HOXD9, HPCAL4, HRAS, HRCT1, HRH3, HSPA6, HSPB1, HSPB3, HSPB7, HSPB9, HTR1B, HUS1B, ICAM4, ICAM5, ID1, ID3, ID4, IDH3B, IFI30, IFITM1, IFITM2, IFITM3, IFITM5, IFNA1, IFNA10, IFNA13, IFNA14, IFNA17, IFNA21, IFNA4, IFNA5, IFNA7, IFNA8, IFNB1, IFNE, IFNK, IFNL2, IFNL3, IFNL4, IFNW1, IGFL1, IGFLR1, IGLL1, IGLL5, IL10, IL11, IL17A, IL17C, IL22, IL23A, IL36A, IL36RN, IL38, IL9, INAFM1, INHBB, INS, INSL3, INSL5, INSM1, IQCF6, IRF2BP1, IRX1, IRX2, IRX3, IRX4, IRX5, ISG15, ISLR, ISOC2, IZUMO1R, IZUMO3, IZUMO4, JMJD8, JUND, KBTBD7, KCNA10, KCNA5, KCNF1, KCNJ11, KCTD11, KHDC3L, KIF2B, KISS1R, KLF14, KLF2, KLHDC7A, KLHDC7B, KLHL33, KLHL38, KLK1, KLK10, KLK11, KLK12, KLK13, KLK14, KLK3, KLK4, KLK5, KLK7, KPLCE, KRT13, KRT17, KRT2, KRT3, KRT32, KRT35, KRT36, KRT38, KRT4, KRT40, KRT5, KRT8, KRTAP1-1, KRTAP1-3, KRTAP1-4, KRTAP1-5, KRTAP10-1, KRTAP10-10, KRTAP10-11, KRTAP10-12, KRTAP10-2, KRTAP10-3, KRTAP10-4, KRTAP10-5, KRTAP10-6, KRTAP10-7, KRTAP10-8, KRTAP10-9, KRTAP12-1, KRTAP12-2, KRTAP12-3, KRTAP12-4, KRTAP13-1, KRTAP13-2, KRTAP13-3, KRTAP13-4, KRTAP15-1, KRTAP16-1, KRTAP17-1, KRTAP19-1, KRTAP19-2, KRTAP19-3, KRTAP19-4, KRTAP19-5, KRTAP19-7, KRTAP19-8, KRTAP2-1, KRTAP2-2, KRTAP2-3, KRTAP2-4, KRTAP20-1, KRTAP20-2, KRTAP20-3, KRTAP21-2, KRTAP21-3, KRTAP22-1, KRTAP22-2, KRTAP23-1, KRTAP25-1, KRTAP26-1, KRTAP27-1, KRTAP29-1, KRTAP3-2, KRTAP3-3, KRTAP4-1, KRTAP4-11, KRTAP4-12, KRTAP4-2, KRTAP4-3, KRTAP4-4, KRTAP4-5, KRTAP4-6, KRTAP4-7, KRTAP4-8, KRTAP4-9, KRTAP5-1, KRTAP5-10, KRTAP5-2, KRTAP5-3, KRTAP5-4, KRTAP5-5, KRTAP5-6, KRTAP5-7, KRTAP5-8, KRTAP5-9, KRTAP6-1, KRTAP6-2, KRTAP6-3, KRTAP9-2, KRTAP9-3, KRTAP9-4, KRTAP9-6, KRTAP9-7, KRTAP9-8, KRTAP9-9, LAIR1, LAIR2, LALBA, LCE1A, LCE1B, LCE1C, LCE1D, LCE2A, LCE2C, LCE2D, LCE3A, LCE3B, LCE3D, LCE3E, LCE4A, LCE5A, LCN10, LCN9, LDHAL6B, LELP1, LENEP, LENG1, LGALS7, LGALS7B, LGALSL, LGI3, LHB, LILRA4, LILRB3, LILRB4, LIME1, LIN28A, LIN7B, LIPT2, LKAAEAR1, LMF1, LMF2, LMNTD2, LPCAT4, LRG1, LRRC10, LRRC10B, LRRC14B, LRRC26, LRRC30, LRRC3C, LRRC70, LRTM2, LRWD1, LSM10, LY6D, LY6E, LY6H, LYPD2, LYSET, MAFA, MAFB, MAGEF1, MAGEL2, MAP10, MAP1LC3C, MAS1, MBL2, MC3R, MC4R, MCEMP1, MCUR1, MDFI, MDP1, MED11, MESP1, METTL17, METTL18, METTL21C, METTL26, MFRP, MFSD6L, MIF, MIOX, MIXL1, MMP1, MMP14, MMP23B, MMP7, MOAP1, MOS, MPHOSPH8, MRFAP1, MRFAP1L1, MRGPRD, MRGPRE, MRGPRG, MRGPRX4, MRPL28, MRPL36, MRPL41, MRPL51, MRPL52, MRPL53, MRPL57, MRPS12, MRPS26, MRPS34, MS4A15, MSC, MSGN1, MSLN, MSRB1, MSX1, MT1A, MT1B, MT1E, MT1F, MT1G, MT1H, MT1HL1, MT1M, MT1X, MT2A, MT3, MT4, MTHFS, MUC17, MUC3A, MUSTN1, MYC, MYL7, MYMX, MYOD1, MYOG, NANOG, NANOS2, NAT14, NAT8, NCBP2, NCBP2AS2, NCR1, NDN, NDUFAF8, NDUFB10, NEU2, NEU4, NEUROG1, NEUROG2, NEUROG3, NFKBIA, NHLRC1, NHLRC4, NICOL1, NKG7, NKX1-2, NKX2-4, NKX2-6, NKX2-8, NKX3-1, NKX6-2, NLRP5, NLRP6, NME3, NMRK2, NOP10, NOP56, NPBWR2, NPPA, NPPB, NPPC, NPS, NPVF, NR0B2, NR2C2AP, NRARP, NRROS, NRSN2, NSMCE3, NT5C, NUDT16L1, NUDT18, NUDT8, NUPR2, NXT1, OAZ1, OBP2A, OBP2B, OCEL1, OCM, OCM2, ODF1, OLFML3, OLIG1, OLIG2, OLIG3, OMP, OR10A2, OR10A3, OR10A4, OR10A5, OR10A6, OR10A7, OR10AD1, OR10AG1, OR10G2, OR10G3, OR10G4, OR10G7, OR10G8, OR10G9, OR10H1, OR10H2, OR10H3, OR10H4, OR10H5, OR10J1, OR10J5, OR10K1, OR10K2, OR10P1, OR10Q1, OR10R2, OR10S1, OR10T2, OR10V1, OR10W1, OR10X1, OR10Z1, OR11G2, OR11H1, OR11H12, OR11H2, OR11H4, OR11H6, OR11L1, OR13C2, OR13C3, OR13C4, OR13C5, OR13C9, OR13D1, OR13F1, OR13G1, OR13J1, OR14A16, OR14C36, OR14I1, OR1A1, OR1A2, OR1B1, OR1C1, OR1D2, OR1D4, OR1D5, OR1E1, OR1E2, OR1F1, OR1G1, OR1I1, OR1J1, OR1J2, OR1J4, OR1L1, OR1L8, OR1M1, OR1N1, OR1N2, OR1Q1, OR1S1, OR1S2, OR2A1, OR2A12, OR2A14, OR2A2, OR2A25, OR2A42, OR2A5, OR2A7, OR2AG1, OR2AG2, OR2AK2, OR2AP1, OR2B11, OR2C1, OR2C3, OR2D2, OR2D3, OR2F1, OR2G2, OR2G3, OR2G6, OR2K2, OR2L3, OR2L8, OR2M2, OR2M5, OR2M7, OR2S2, OR2T1, OR2T11, OR2T12, OR2T2, OR2T27, OR2T29, OR2T3, OR2T34, OR2T35, OR2T4, OR2T6, OR2T8, OR2V1, OR2V2, OR2Z1, OR3A1, OR3A2, OR3A3, OR4A15, OR4A16, OR4A47, OR4A5, OR4B1, OR4C11, OR4C12, OR4C13, OR4C15, OR4C16, OR4C3, OR4C46, OR4C6, OR4D1, OR4D10, OR4D11, OR4D2, OR4D5, OR4D6, OR4E2, OR4F15, OR4F16, OR4F29, OR4F3, OR4K13, OR4K14, OR4K15, OR4K17, OR4K2, OR4K5, OR4L1, OR4M2, OR4N4, OR4N5, OR4Q3, OR4S1, OR4X1, OR4X2, OR51A2, OR51A4, OR51A7, OR51B2, OR51B4, OR51B5, OR51B6, OR51D1, OR51F1, OR51F2, OR51G1, OR51G2, OR51I1, OR51I2, OR51L1, OR51M1, OR51Q1, OR51S1, OR51V1, OR52A5, OR52B2, OR52B4, OR52B6, OR52D1, OR52E2, OR52E4, OR52E6, OR52E8, OR52H1, OR52I1, OR52I2, OR52J3, OR52K1, OR52K2, OR52L1, OR52M1, OR52N1, OR52N2, OR52N4, OR52R1, OR52W1, OR56A1, OR56A3, OR56A4, OR56B1, OR56B4, OR5A1, OR5A2, OR5AC2, OR5AK2, OR5AP2, OR5AR1, OR5AS1, OR5AU1, OR5B17, OR5B2, OR5B3, OR5C1, OR5D13, OR5D14, OR5D16, OR5D18, OR5F1, OR5H1, OR5H14, OR5H15, OR5H2, OR5H6, OR5I1, OR5J2, OR5K2, OR5K3, OR5K4, OR5L1, OR5L2, OR5M1, OR5M10, OR5M11, OR5M3, OR5M8, OR5M9, OR5P2, OR5P3, OR5T1, OR5T2, OR5T3, OR5W2, OR6A2, OR6B1, OR6B2, OR6B3, OR6C1, OR6C2, OR6C3, OR6C65, OR6C68, OR6C70, OR6C75, OR6C76, OR6F1, OR6K2, OR6K3, OR6K6, OR6M1, OR6N1, OR6N2, OR6P1, OR6Q1, OR6S1, OR6T1, OR6V1, OR6Y1, OR7A10, OR7A17, OR7C1, OR7C2, OR7D4, OR7E24, OR7G1, OR7G2, OR7G3, OR8A1, OR8B12, OR8B3, OR8B4, OR8B8, OR8D1, OR8D2, OR8D4, OR8G5, OR8H1, OR8H2, OR8H3, OR8I2, OR8J1, OR8J3, OR8K1, OR8K3, OR8K5, OR8U1, OR8U3, OR9A4, OR9G1, OR9G4, OR9I1, OR9K2, OR9Q2, ORM1, OSGEP, OSGIN1, OSM, OST4, OTOS, OVCA2, OVOL3, OXA1L, OXCT2, OXER1, OXLD1, OXT, P2RY1, P2RY11, PABPC3, PABPN1L, PAEP, PATE1, PATE2, PAXX, PCBP1, PCDH8, PCK1, PDE6G, PDF, PDHA2, PDHB, PDIA2, PDX1, PEX10, PEX39, PF4V1, PFN3, PGGHG, PGK2, PGLS, PGP, PHGR1, PHKG1, PHLDA1, PHLDA2, PHLDA3, PHPT1, PI3, PIGBOS1, PIGY, PIM3, PIMREG, PIP4P1, PLA2G2A, PLA2G2D, PLA2G2E, PLA2G3, PLAC9, PLK5, PLPP2, PLPP6, PMAIP1, PMCH, PNMA1, PNMA8A, PNP, PNPLA2, PNPLA5, POLR2E, POLR2I, POLR2J, POLR2L, POLR3K, POM121L12, POP7, POU4F3, POU5F1B, PPBP, PPDPF, PPIAL4A, PPIAL4G, PPIH, PPP1R14A, PPP1R27, PPP1R35, PPP1R3G, PPP3R2, PPY, PRAC1, PRAMEF1, PRAMEF11, PRAMEF12, PRAMEF18, PRAMEF2, PRELID1, PRF1, PRG2, PRG3, PRH1, PRH2, PRKACG, PRLH, PRLHR, PRM1, PRM2, PRM3, PRND, PROK1, PROP1, PRPS1L1, PRR15, PRR18, PRR22, PRR23B, PRR23D1, PRR23D2, PRR35, PRR9, PRSS33, PRTN3, PSAPL1, PSENEN, PSMB11, PSMB6, PSRC1, PTF1A, PTH2, PTTG2, PTX4, PVRIG, PYDC2, PYURF, QRFP, R3HDM4, RAB42, RAET1G, RASD1, RASL11B, RASSF7, RAX, RAX2, RBM11, RBP4, RBP5, RCVRN, RD3L, RDH14, RDH8, REEP4, REG1A, REG1B, REG3A, REG3G, REP15, RETN, RFNG, RFPL3, RFPL4A, RFPL4AL1, RGS1, RGS11, RGS9BP, RHBDL1, RHOB, RILP, RNASE1, RNASE10, RNASE12, RNASE13, RNASE2, RNASE3, RNASE6, RNASE7, RNASE8, RNASE9, RNASEH1, RNASEH2C, RNF113B, RNF126, RNF133, RNF148, RNF151, RNF166, RNF181, RNF186, RNF208, RNF223, RNF224, RNF225, RNF227, RNF26, ROMO1, RPAP2, RPL10L, RPL19, RPL36AL, RPL38, RPL3L, RPL41, RPL7, RPL8, RPRM, RPRML, RPS12, RPS15, RPS2, RPS21, RPS27, RPS28, RPS7, RPUSD1, RRAGA, RRS1, RTL1, RTL6, RTP3, RTP4, RWDD4, RXFP3, S100A12, S100A14, S100A3, S100A8, S100A9, S100B, S100P, S1PR4, S1PR5, SAA1, SAA2, SALL2, SAP25, SAT2, SBDS, SBK3, SBSN, SCGB1C1, SCGB1D4, SCGB2A2, SCGB3A1, SCO2, SCP2D1, SCT, SDF2L1, SDHAF1, SDR39U1, SEMG1, SERPINA3, SERPINA4, SERPINB1, SERPINF2, SERTAD3, SF3B5, SFT2D3, SFTPA1, SFTPA2, SFTPC, SH3BGRL3, SHE, SHFL, SHISA2, SIGLEC8, SIK1, SIT1, SIX3, SLAMF9, SLC16A11, SLC16A13, SLC18A3, SLC25A2, SLC25A52, SLC27A3, SLC2A4RG, SLC30A7, SLC32A1, SLC33A2, SLC34A3, SLC35B2, SLC35G3, SLC35G4, SLC35G5, SLC35G6, SLC37A4, SLC39A2, SLC52A3, SLC6A19, SLC7A4, SLPI, SLURP1, SMIM1, SMIM26, SMIM30, SMIM43, SMPD2, SMR3A, SNAPC2, SNRNP25, SNRNP27, SNRPB2, SOCS3, SOFU1, SOST, SOX12, SOX18, SOX21, SOX8, SP5, SP8, SPAAR, SPACA4, SPATA25, SPATA2L, SPATA46, SPDYC, SPEM1, SPEM2, SPMAP2, SPMIP10, SPMIP5, SPPL2C, SPRR1A, SPRR1B, SPRR2A, SPRR2D, SPRR3, SPRR4, SPZ1, SRARP, SRP14, SRP19, SRSF8, SRXN1, SSNA1, SST, SSTR4, STH, STMN3, STPG3, STUB1, SUMO4, SYCN, SYNGR2, SYNGR3, SYT8, TAAR1, TAAR2, TAAR5, TAAR6, TAAR8, TAAR9, TACSTD2, TAF7, TAGLN3, TAL2, TAS2R10, TAS2R13, TAS2R16, TAS2R19, TAS2R20, TAS2R3, TAS2R30, TAS2R31, TAS2R38, TAS2R39, TAS2R4, TAS2R42, TAS2R46, TAS2R5, TAS2R50, TAS2R60, TAS2R8, TAS2R9, TBCC, TCF15, TCIM, TCL1B, TEDDM1, TEKTL1, TEX44, TFF1, TFF3, TFPI2, TGFBR3L, TH, THAP7, THBD, THRSP, TIGD1, TIGD2, TIGD5, TIMM13, TIMM22, TLCD2, TLE5, TLX1, TLX3, TMED9, TMEM107, TMEM114, TMEM121B, TMEM141, TMEM147, TMEM160, TMEM174, TMEM176A, TMEM176B, TMEM190, TMEM200B, TMEM210, TMEM229A, TMEM235, TMEM238, TMEM239, TMEM240, TMEM250, TMEM256, TMEM259, TMEM263, TMEM278, TMEM52, TMEM74B, TMEM81, TMEM86B, TMEM88, TMEM89, TMEM92, TMEM95, TMSB10, TNFRSF17, TNFRSF4, TNFRSF6B, TNFSF13, TNFSF9, TNNC1, TNNI2, TNNI3, TNP1, TNP2, TOR1AIP2, TOR4A, TP53AIP1, TPGS1, TPPP2, TPSAB1, TPSB2, TPSD1, TPSG1, TRABD2B, TRAPPC2L, TRAPPC4, TRAPPC5, TRIB3, TRIM21, TRIM56, TRIM6, TRIML1, TRMT10C, TRMT2A, TSEN34, TSR3, TSSC4, TSSK2, TSTD1, TUBA3C, TUBA3D, TUBB4A, TUBB4B, TUSC1, TXN, TXNDC17, TXNDC2, TYMP, U2AF1L4, UBE2S, UBL4B, UBQLN3, UBQLNL, UCMA, UCN, UFSP1, UQCRQ, USE1, USP17L1, USP17L15, USP17L17, USP17L18, USP17L2, USP17L24, USP17L25, USP17L26, USP17L27, USP17L28, USP17L29, USP17L3, USP17L30, USP17L4, USP17L7, USP17L8, UTF1, VENTX, VGF, VHLL, VMO1, VN1R1, VN1R2, VN1R4, VPREB1, VPREB3, WFDC1, WFDC10A, WFDC12, WFDC5, WNT1, ZBED2, ZBTB14, ZBTB18, ZBTB42, ZBTB6, ZCCHC3, ZFP36, ZFP36L2, ZFP42, ZGLP1, ZIC2, ZMYND15, ZNF138, ZNF280A, ZNF414, ZNF415, ZNF524, ZNF543, ZNF579, ZNF600, ZNF628, ZNF768, ZNF77, ZNF80, ZNF830, ZNRF4
Column: 41467_2020_20087_MOESM11_ESM.xlsx-Supplementary_Data_8B-Genes_withSNPs_r03_10kb
Caption: S-LDSC. We determined that the non-coding annotations retained the bulk of the overall signals (**8**)  Supplementary Dataset 8

Paper: PMC7721881 (part 8 of 81)
